Paper: PMC6282761
Source: Rummagene, which extracts columns of genes from supplementary tables. Genes are given as human symbols even where the study used another organism, and not in the table's order.

Column: IJC-143-3061.nxml--UCSC_refgene_name
Caption: and squamous cell carcinomas (SQC, blue). The delta age of cancer entities differs significantly (p‐value<**1**)  DNA methylation changes in distinct CpG loci associated with aging in normal lung tissueDNAJC11PRDM2RPA2C1orf59SFRS7LOC375196FAM123CPTPRNPTMAKIAA1143CELSR3GPR15OTPPDLIM4NHLRC1HIST1H4LFZD9VGFZDHHC21NPAS4CCND2GPC5INSM2SLFN13FCHO1CECR6
Genes (25): FZD9, PTPRN, RPA2, PDLIM4, KIAA1143, H4C13, SRSF7, ZDHHC21, NHLRC1, HENMT1, SLFN13, VGF, CCND2, DNAJC11, INSM2, FCHO1, TMEM121B, OTP, AMER3, GPC5, CELSR3, GPR15, PTMA, PRDM2, NPAS4
